Paper: PMC6989662
Gene lists read by software from the paper's tables and supplementary files (Rummagene). Names were converted to human gene symbols, whatever the organism studied; row order is not kept.

Column: 41598_2020_Article_58291.nxml--Gene
Caption: we sorted our results and constructed a table of the top 30 genes (Table **2**)  Top 30 genes: Association results with global network metricsGene IDdCDH18OR5L1OR5D13OR5D14IGF1JAK1PSMA4AGPHD1CHRNA5LOC100506100ENDOGTBC1D13IREB2C9orf114ZDHHC12PKN3ZER1LYSMD3STK35POLR3GCCBL1OR5D18SCFD1CDCP1THSD4MIR548F2PHYHD1LRRC8AGPR98TMEM200C
Genes (28): ADGRV1, CDCP1, CDH18, CHRNA5, ENDOG, HYKK, IGF1, IREB2, JAK1, KYAT1, LRRC8A, LYSMD3, OR5D13, OR5D14, OR5D18, OR5L1, PHYHD1, PKN3, POLR3G, PSMA4, SCFD1, SPOUT1, STK35, TBC1D13, THSD4, TMEM200C, ZDHHC12, ZER1
